Paper: PMC6732293
Source: Rummagene, which extracts columns of genes from supplementary tables. Genes are given as human symbols even where the study used another organism, and not in the table's order.

Column: MGG3-7-e883-s001.docx-0-Gene_1
Caption: custom panel was designed for targeted sequences (the gene list is shown in Table **S1**)  Click here for additional data file
Genes (15): COQ8B COL4A3 COQ6 CUBN ANLN ARHGAP24 COL4A4 DGKE CRB2 EMP2 ARHGDIA COL4A5 CD2AP COQ2 ACTN4

Column: MGG3-7-e883-s001.docx-0-Gene_3
Caption: custom panel was designed for targeted sequences (the gene list is shown in Table **S1**)  Click here for additional data file
Genes (15): INF2 KANK2 LAMB2 NPHS1 MYO1E PTPRO LMX1B HNF1B KANK1 KANK4 FAT1 MYH9 NPHS2 ITGB4 ITGA3

Column: MGG3-7-e883-s001.docx-0-Gene_5
Caption: custom panel was designed for targeted sequences (the gene list is shown in Table **S1**)  Click here for additional data file
Genes (15): SMARCAL1 NUP107 PDSS2 TTC21B NUP93 XPO5 PAX2 WDR73 SCARB2 NUP205 UMOD TRPC6 WT1 PTPRO PLCE1
